Source: Rummagene, which extracts columns of genes from supplementary tables. Genes are given as human symbols even where the study used another organism, and not in the table's order.

Genes (19): AKAP14, APBB2, AURKB, BCAN, CACNA1D, CCIN, DLGAP4, GABRA5, GLUD1, ILDR2, IMPDH2, KIF21A, KRT1, MRPS7, PSMD11, RPS4X, SLC19A3, TMPO, TOMM70
Column: v1.xml-Table_1-Protein

Genes (20): ATG2B, CMTM6, GLUD1, GNAI3, GSTM1, IMPDH2, ITPR1, KCNQ2, LTBP3, MCM3, NDUFA11, NDUFA7, NPTX1, NRXN3, RAB11B, SCAMP1, SMTNL1, TCP1, TPRN, VPS35
Column: v1.xml-Table_2-Protein

Genes (19): ANK2, APOE, CHCHD6, CMTM6, COX5B, DLST, GLUD1, GPR37, GRIA1, GRM3, IMPDH2, KRT2, MCM3, MTOR, NDUFA7, NRCAM, RPN1, SLC1A7, SYNGAP1
Column: v1.xml-Table_3-Protein

Genes (19): ACADL, APOE, APP, ATP5F1D, CAP2, CLU, CRYM, DNM1, EEF2, GABRA5, GDI1, GFAP, GPI, PFKL, PFKM, PFN1, PGAM1, PPIA, TPI1
Column: v1.xml-Table_7-Protein

Paper: PMC5135662
